Paper: PMC10933178
Source: Rummagene, which extracts columns of genes from supplementary tables. Genes are given as human symbols even where the study used another organism, and not in the table's order.

Column: 18_2024_5152_MOESM1_ESM.pdf-2-Gene
Genes (17): ACTB, ATG14, HK2, BECN1, ULK1, ALKBH1, ATG7, BNIP3, ATG13, LAMP1, PKM, ATG5, ATG3, LDHA, ATG10, PGK1, ATG12
